Paper: PMC9677472
Source: Rummagene, which extracts columns of genes from supplementary tables. Genes are given as human symbols even where the study used another organism, and not in the table's order.

Column: table_s4_bbac402.xlsx-CORN_Network_details-TF
Caption: Click here for additional data file
Genes (204): WDHD1 BRCA1 ZKSCAN1 KLF5 ZBTB33 CEBPB ESR1 RUVBL2 RFX5 NCAPG2 SNAPC1 APOBEC3B DNMT3B KLF9 SETX ZNF711 DNMT3A AGO1 CTBP1 CBX4 PRKDC BRD4 ZNF143 CTCF E2F8 JMJD6 ZNF217 TSC22D4 ELK1 ZBTB11 REST CUX1 TP53 NCAPG EP300 TFDP1 KLF10 ERF HDAC2 ETS1 HES1 NFYC TEAD4 PBX3 EHMT2 MAZ CAMTA2 SOX9 SMAD3 JUNB FOS KLF4 ZNF207 MBD2 RUNX1 FXR1 OGT HDGF FOXK2 FOXA1 SRF TCF7L2 E2F4 CHD2 CHD1 CREB1 SIX5 NBN MED1 RYBP PPARGC1A CDK7 TDRD3 CBX5 SMARCA5 SATB1 RNF2 BCL3 BHLHE40 NR3C1 JUN TAF1 SMC3 NELFE LYL1 ZBTB17 NIPBL MCRS1 CLOCK HBP1 RXRA MEN1 SKI YAP1 SRSF3 FOSL1 XBP1 CDK12 CDK9 REPIN1 SMARCA4 BRD3 U2AF1 RCOR1 CEBPG PHF8 E2F1 MYC CEBPD HEY1 TCF7 TBL1X HDAC3 AGO2 SREBF1 KMT2D MXI1 JUND PAF1 PRMT5 HSF1 HES2 HDAC1 PIAS1 NFATC3 EZH2 RELA STAT3 HCFC1 ZNF701 ASH2L ESRRA MBD3 DPF2 RARG RFX1 ZMYM3 GREB1 NRF1 BRD1 TFAP2A GABPA NFE2L2 YBX1 SPDEF ERG TLE3 EGR1 CSNK2A1 PRPF4 BMI1 DPF1 FOSL2 PBX2 USF2 PML RAD51 TCF4 CTBP2 SREBF2 FOXM1 TBP ARID1A ZNF592 ARNT2 NR2C2 SOX13 ZBTB7A ARID5B GATA4 MLLT1 VEZF1 DROSHA ETV4 TCF12 BRD2 HHEX CEBPZ KAT7 SP1 ZBTB40 NCOR1 ZXDC NONO ATF4 CBX8 CRY1 RARA POLR2A HIF1A RUVBL1 SFPQ BARX1 MLLT3 ZSCAN2 NR5A2 E2F6 PTPN11 ATF3 STAT2 NFIL3 ELF1 MNT MECOM

Column: table_s4_bbac402.xlsx-Cistrome_IDs_utilized_in_CORN-TF
Caption: Click here for additional data file
Genes (1324): CASP8AP2 ZNF334 ZNF48 RING1 POLB SKI ZNF225 ZNF346 RBPJ LARP7 SMC4 ZNF257 HMGN1 BCL11A ZNF35 ZNF554 ZBTB48 TCF7L1 EP400 AFF4 UHRF2 INTS12 GRHL1 E2F6 SMC3 ZNF805 ZNF552 GTF2I SIX5 WIZ ZKSCAN5 INTS3 TRIM24 CD59 ZNF248 ZNF354B IKZF1 TGIF2 OGT PPARA ID1 CCNT2 SNAPC2 IL1RN ZNF350 TRIM28 ZBTB7B ZFP82 ING5 HOXB2 HDAC1 KLF7 ZNF439 ZNF2 ZNF317 IRF1 DNMT3A ZNF429 ZNF57 ZNF565 EHMT2 MTA3 ZNF548 ARID5B FOXA2 ZNF223 PCGF1 NR0B1 KLF5 SATB1 ZNF564 E2F2 METTL14 SUPT20H HDAC3 RB1 ZNF25 NFE2L3 KLF13 SPI1 BMI1 MECOM ZNF250 ZNF571 ZSCAN29 AHR ZNF479 CEBPA USF1 GREB1 SP2 NFRKB ZNF205 APOBEC3B OTX2 TOP1 NR1H3 BRD7 PHF6 SMARCC2 HIC2 POLR2M NUP153 ZKSCAN2 TCF7L2 STAT6 HMGA1 SMAD1 HSF4 FEV KAT7 ZBTB18 ZBTB11 TBX21 SMN1 ZNF432 SREBF1 TP63 THAP11 ZNF592 ZNF610 MLLT3 ZNF776 ZFAT RBL1 RLF SVIL CEBPE FOXP2 MXD1 DPPA2 ZNF561 ERCC2 ZNF547 ZNF528 ILK JUN KDM1A BARHL1 HES5 ZNF34 MEN1 ZNF354C TERF1 HHEX HOXA10 RARA HOXA1 CHD2 SAP30 MYBL1 ZNF529 ZBTB6 MAF ALX4 MDM2 HIC1 ZNF595 ZZZ3 IRAK4 ZNF480 MTF1 POLR3D FOXK2 ZNF600 DICER1 ARNT2 ELK4 EGFR SMARCA1 NUP98 EBF3 RFX5 HP1BP3 HSF2 SOX13 WWTR1 ZSCAN2 PITX1 TRRAP FOXO1 ZNF586 STAT2 MYOD1 ZNF431 ZKSCAN8 ZNF114 REST ZNF33A ZNF778 GTF2A2 JDP2 ZNF175 ZNF701 SFMBT1 KLF3 TET1 FOXP3 NR2F2 KDM1B ZNF782 CBX2 CNOT3 GTF3C5 ZNF490 ZNF8 EPO STAT1 TCF4 ZNF791 TSC22D4 CHD5 PAX6 CTNNB1 DUX4 NR0B2 MYBL2 HOXA11 ALKBH3 ZNF90 ZNF641 SPIB POLR3G MBD4 ZNF302 ORC2 BMAL1 SUMO2 NBN ZNF664 SIRT3 ZBTB33 ZNF425 HLF IRF2 SRPK2 NFATC4 GAPDH MXI1 PRDM12 ESRRA TBXT EPOP TFDP2 ZNF525 RUNX3 MCM5 L3MBTL2 ZNF182 AGO2 E2F8 ZNF211 GPS2 COIL NFYB ZNF285 GABPA ID4 ZNF287 HOXC6 ZNF3 ZNF768 TEAD4 MZF1 HEXIM1 CTBP1 ZC3H8 NPAT ZNF792 HDAC4 ZNF254 SOX11 GLYR1 DNMT1 SETDB1 TLE3 ZNF235 GATA6 RAC3 CDK2 SMAD3 DLX2 XCL1 MRTFB ZKSCAN3 ASXL2 WDHD1 ZNF714 KDM4A NKX3-1 NFIC FOXF2 MEF2C CHAMP1 ARID2 SETD1A ZNF430 BTAF1 BACH2 HESX1 DCP1A RAG2 YBX1 FUS LHX3 CDKN1B SOX4 SSU72 AEBP2 NFE2L2 SUZ12 SMARCA5 DNMT3B FEZF1 ZNF516 NCAPG2 ZNF589 RUNX1T1 ZNF214 EPC1 SNAPC5 PRKDC PIAS1 THAP4 ZNF562 KAT5 JMJD6 SNRNP70 LCOR EZH1 HES2 ASXL1 ZNF549 CBFA2T2 PTTG1 FOXN3 ZNF24 H2AX SCRT2 ELF3 MBD3 MLLT1 BRF2 ZNF563 ZNF134 FOXJ2 ZNF662 ZNF75D BCL6 ZNF467 ZNF740 ZNF224 SMARCA2 EPAS1 ZNF410 ISL1 PTPA KAT2B MYT1 ZNF71 CAVIN1 ZNF197 ZBTB16 ZNF433 CREB3L1 CHD3 PCGF6 ERF ZNF124 NR1D1 CREB1 CHAT ZNF880 HOXD9 SETBP1 BCL11B ZNF875 FOS TRPS1 POLR2H GATA2 STAG1 PRDM9 ZKSCAN1 ZNF790 INSM2 LEF1 EGR2 SFPQ ZNF337 TRIM25 FOSL2 FOXO4 XBP1 ZNF318 TAF15 NCOR1 KDM5C NR3C2 IRF9 LMTK3 GATAD2B ZBTB26 ZFP42 CREB3L4 BRD3 OSR2 ZSCAN5B SIX1 RBCK1 RXRA UBP1 PHOX2B PRDM1 RFX7 RBBP5 ZC3H11A SGF29 MTOR ORC1 FANCD2 ZNF488 ZBTB35 ZEB2 ZNF343 RPA2 ZNF468 GLI3 ZNF281 ZMYM3 STAT5A AHRR ZFP3 FASN HDGF ZNF674 ZNF597 HMGN3 MXD3 ZNF84 GMEB2 LMO1 ZNF626 ARID1A HAND1 ZNF22 PAX8 MAX ZBED4 NFKB2 ZNF222 SMARCC1 NKX2-1 HOXA2 OVOL3 METTL3 ZNF799 HOXA7 ZNF418 ZNF737 NCOA3 GTF2B ZNF136 ZNF566 CEBPB TGIF1 ARID3A ZNF138 EGR1 RFX2 SMAD2 PMEL ZNF667 CSDE1 JUND NR3C1 HOXB1 GRHL2 CEBPG HMBOX1 RBAK BARX1 IRAK1 PRDM14 ZNF891 ETV6 MRTFA ZNF540 ELF5 KLF4 ZNF311 MED12 SND1 SOX3 TTF2 ZFHX3 ZNF324 KDM4B BRD2 HEY1 ATF7 GCG UBE2I DMRT1 GLI4 TBX3 SF1 CBX6 IRX3 ZNF165 WNT3A ZNF143 NSD2 IRF3 ZIM2 BPTF FOXD2 LHX5 HOXD13 DKK1 ZNF654 FOXG1 ZNF283 ELL2 BRF1 TBP SUMO1 E2F1 HOXA9 LMX1B CLOCK NEUROD1 ZNF75A HNRNPL ZNF266 BRD1 ZNF705G KDM5B RAX2 PRDM10 ZNF584 SNAPC4 NOTCH1 ZSCAN20 DMC1 ZNF414 BMAL2 BRAF INO80 NKX2-5 ZNF436 TARDBP ZNF74 TTF1 PAX2 ZNF335 CAMTA1 ZNF274 HOXD4 FOXC1 SMARCE1 ETV4 LRWD1 MYF6 ZNF692 ZNF649 ZNF823 TBL1XR1 ZNF615 TERF2 PTPN11 CIITA ZBTB8A ZNF639 DDX20 DMRT2 MAP2K1 ZNF45 DYRK1A ASCL1 EMX1 PAX5 DEAF1 NR4A2 HOXC13 MPHOSPH8 FLI1 DPF2 ATF5 LYL1 BANF1 ZNF512 ZNF169 ETV7 ISL2 E2F7 ZNF764 HBP1 RCOR1 LHX6 ZNF37A DDX21 MAFB PGBD3 RUNX2 MAFG MRE11 IGF1R NCOA1 PATZ1 ZNF304 ZNF708 ETS2 MEF2D MCM2 ZNF680 ZNF585B MED1 FOXP1 DDIT3 MSX1 HES1 FOXH1 CEBPD ZNF391 USF2 RARG ZNF280A ZNF808 LOXL1 ZNF492 CENPT POU3F2 ZNF587 ZNF354A HOXA5 ZNF557 HNF1B NFIL3 HDAC8 ZNF419 ZNF263 PRDM2 TERT HJURP PAK1IP1 GFI1B TAL1 HNF1A PPARD ZNF260 NEUROG3 IKZF5 CHD8 NFYC ZNF532 ZNF322 ZNF780A ZSCAN23 ZNF273 MCM3 ZNF30 AR ATF4 RAD21 HOXD1 FOXQ1 ZNF267 ZNF483 KCMF1 NR1H2 LMNA ZNF454 ZNF616 KLF15 RUVBL1 CHD1 ZNF777 ZFP14 RPA1 FOSL1 ZNF341 MEPCE PLAG1 ZFP57 ZNF121 ZNF619 SETX ZNF596 LHX2 ZNF264 NR5A2 MIXL1 OGA ZNF17 MSX2 KDM2B KLF11 ZNF605 ZNF7 ZFP1 MEF2A NFIA CREBBP ZNF669 ID2 ZNF543 PHIP SUPT5H ZNF623 SRCAP PDX1 JUNB EBF1 SNAI1 ZBTB17 BHLHE40 BARX2 NEUROG2 GTF3A HNF4A PBX2 SMAD4 ZNF582 MAFK ZNF837 AFF1 NFKB1 ZNF41 ZNF687 DDX5 BBX CIC NHLH1 TFE3 KLF8 EWSR1 RELB NFATC3 CUX1 JAZF1 PRDM11 KLF12 JMJD1C BANP DIDO1 PALB2 PITX3 CBX7 MYCN MYF5 ZNF212 RUVBL2 ZNF438 PML SIRT6 CARM1 CDK6 HOXA6 KDM4C ATOH1 CASZ1 TFDP1 BACC1 GLI1 MSC ZNF770 SP7 ZNF789 TBL1X ZNF800 ZBTB7A ZNF519 KLF6 ZBTB2 KAT2A MBD2 ZNF697 PRMT5 ZNF236 TAF7 GUCY1B1 TOP2B HINFP CDCA2 KLF16 BCAT1 PHF8 USP49 ARID1B NFATC1 CHD4 HOXD11 ZNF785 HOXB8 NKX2-3 CTCF XRCC4 VEZF1 CDC5L STAG2 PARP1 ZNF558 CDX1 UBTF SOX17 AGO1 EGR3 NRF1 ZNF879 ZBTB14 ZNF366 MTA2 THAP1 ZNF736 ZNF485 WRNIP1 PRPF4 IRX2 ZNF574 NKX6-1 ZNF69 POLR2A NKRF ZNF284 HMG20A ZNF706 FOXA1 NELFE ZNF581 ZNF132 ZNF19 SOX10 ELF2 ZSCAN5A SOX2 ZNF10 SALL4 ZNF16 ZNF730 HIRA TRIM22 BRD4 ZNF181 VDR HAND2 ZNF12 SPIN1 ZNF496 HOXC11 ZBTB39 ZNF133 HOXB4 ZNF506 TCOF1 GRHL3 ATF7IP RPE L3MBTL3 EVX1 U2AF1 AATF ZBTB42 ZNF530 PSMD1 HIVEP1 PKNOX1 MAP1LC3A RBP2 TEAD2 PGR ZFP90 CD74 ZNF320 ZIM3 PCGF2 NR2F6 ZNF627 BTF3 ZNF585A ZNF184 FOXM1 RUNX1 ZNF611 ZIK1 MEIS1 ZNF329 MEF2B MBTD1 ZNF501 ZNF567 SRSF3 CBX1 NKX2-8 KDM6B PRDM6 ZSCAN16 POU5F1 MYNN NCAPH2 ADNP ZNF157 CDX2 MITF POLR3A ZNF621 ATF6 ZNF449 EGLN2 MORC2 HDAC6 REL ZNF766 SIX4 CEBPZ GZF1 POLR3GL ZNF383 ZNF26 XRN2 TOE1 SRPK1 PWWP2A HIVEP3 ZNF846 JARID2 SP3 ZFP2 ING2 RBL2 ELK3 ZNF382 NONO ZNF324B CREB3 MAPK1 PCF11 TCF21 HOXB13 ZSCAN22 REPIN1 COPS2 TCF7 F2RL1 DDX11 PRMT1 HOXA13 CREB3L2 ARRB1 FOXK1 ZNF774 NCOA4 GMEB1 ICE1 WT1 ZNF513 RORA CBX5 CRY1 GLIS2 SPDEF NME2 L3MBTL4 ZNF695 POLR2B USP7 ZXDC NR2F1 SOX9 BATF3 ZNF502 FXR1 E2F5 HOXB5 ZNF154 RYBP EMSY MEIS3 ZNF460 BAHD1 ZNF85 EHF PCGF5 TOX4 CSNK2A1 ZMIZ1 TFAM TBX5 SMARCB1 ZNF331 BCOR DR1 ZNF282 ZNF180 HIF1A ID3 GATA4 SIX2 ZNF362 CDK12 ZNF146 ZMYND11 ZNF707 MYH11 POU2F2 NCOR2 STAT3 ZNF765 KDM3A SP140 ZFP41 ZNF816 YAP1 GTF2E2 RNF2 ZEB1 ZNF292 ZNF140 IKZF2 TAT E2F3 HES7 KDM6A WDR5 TFCP2 ZFX CBFA2T3 ZNF207 ATF1 HCFC1R1 ZBTB40 PHF20 LHX4 SON ZNF671 CDK9 ASCL2 CHRM2 DLX1 EP300 NFYA HOXC9 HLTF SRF LIN9 TET2 AUTS2 ZNF280D ETS1 CCNT1 ZNF395 ZNF92 TCFL5 CDK8 ZBTB49 KLF9 ERCC6 CBX3 BATF ZNF793 CBFB H1-5 ZNF300 FERD3L ZNF417 ZNF580 NKX2-2 ZNF684 PIAS4 ZNF644 NIPBL LEO1 ETV1 PSIP1 CAMTA2 MEOX2 ZNF141 ARID3B NR2C2 MBOAT4 ZNF860 ERCC3 ZNF573 PAF1 NR1I2 ZNF716 ELF4 GLIS1 TAF1 GLI2 PHF2 PBX1 KDM3B KMT2D YY1 ETV5 FOXR2 ZNF784 ZNF93 HOXA4 ZFP64 ERG EBNA1BP2 TLX1 NOTCH3 ELL GATA1 BACH1 ZNF333 BHLHE41 SSRP1 TASOR BCLAF1 ATF3 ZNF239 STAT5B ZNF618 ZNF570 CCND2 ZNF534 MNT PYGO2 CENPC ZNF100 FOXF1 SP4 ATRX HOXC8 NELFA ZNF83 ZNF527 PPARGC1A MEIS2 CREBL2 MAFF ZNF442 NFE2 LDB1 ZFP69 CGGBP1 CREM LMNB1 DRAP1 AHCTF1 ZXDB KMT2A ZFP28 KLF10 SIN3A RELA ZNF18 GATAD1 DLX6 ZNF682 BRPF3 KLF17 ZNF76 ELK1 OTX1 EOMES ZNF518A ZNF217 NR4A1 SP1 STAT4 TP73 INTS11 SOX15 ZNF28 ZNF555 ZNF398 HNRNPLL ZNF681 TDRD3 TEAD1 ESCO2 ELF1 TP53 ZBTB4 ATF2 ZNF613 DLX4 DBP ZNF394 DROSHA IRX5 NCAPG TSHZ1 HCFC1 LMO2 KDM5A ZNF550 TAF3 IRF4 SNAPC1 ZMYND8 GRIP1 PROX1 HOXB7 HEYL MAZ TCF12 ARNT ZNF44 SCML2 FXR2 ZBTB1 H2AZ1 CTCFL YBX3 HDAC2 HNF4G NR2E3 NFIB GATA3 KMT2B NFKBIA DEK ZFP69B SREBF2 SS18 KAT8 DPF1 ASH2L ICE2 GLIS3 ZNF445 ZNF711 NANOG SMARCA4 MIER1 MYOG CBX8 BDP1 ZNF440 ZNF675 PBX3 FOXO3 PPARG MAML3 EZH2 MYB TET3 ZNF783 NFE2L1 GTF2F1 ZNF202 ZBTB10 ZSCAN31 KLF1 MBD3L2 FGFR1 CDK7 TRAF7 POU2F1 ZNF101 NEUROD2 ZIC2 TFAP2A MCM7 EED ESR1 HECTD1 ZNF384 GTF3C1 RAD51 ZNF620 ZBTB12 RXRG PRDM4 E2F4 ZNF484 TFAP4 MECP2 BCL3 BRD9 DAXX CBX4 TFEB SNAI2 ZNF614 TFAP2C OVOL2 PAX3 MCRS1 HSF1 BRCA1 SCRT1 GTF3C2 SIRT1 ADNP2 SMAD5 ZNF423 SMC1A ZBED1 DOT1L ZNF749 SRC CTBP2 ZNF750 RAG1 NFAT5 H3-3B ZNF81 ZNF441 PLRG1 ZNF33B CHD7 ZNF135 MYC HES4 ZFP37 HOXB6 ZNF407 IRF5 PRAME RFX1 ZNF189 IRF8 ASH1L ZNF486 FOXD3 PGBD5 ZNF786

Column: bbac402.nxml--TF_associated
Caption: GEO [20] were subjected to the TRSN matching tool. The results are summarized in **Table 1**  Drugs and TRSNs that matched with EMT. EMT datasets from the GEO database matched with the TRSNs in our platform with positive score are listed. The information of respective GEO Accession number from GEO, Network ID from our platform, as well as the associated drug name, TF and matching score are listedEGR1APOBEC3BKLF4EZH2ZBTB17TAF1JUNDTP53TLE3CEBPBFOSTCF7L2
Genes (12): TLE3 FOS KLF4 TP53 ZBTB17 EZH2 TAF1 TCF7L2 JUND EGR1 APOBEC3B CEBPB
